Paper: PMC11205274
Gene lists read by software from the paper's tables and supplementary files (Rummagene). Names were converted to human gene symbols, whatever the organism studied; row order is not kept.

Column: SC-015-D4SC01649A-s001.pdf-85-N24
Genes (8): C12orf57, C4A, SUPT20H, C7, C2, C6, RPS25, C3

Column: SC-015-D4SC01649A-s001.pdf-85-C10
Genes (8): C3, PLAC8, SUPT20H, NUCLEOLIN, C6, C12orf57, C5, BBS9
